Paper: PMC5517520 (part 25 of 64)
Source: Rummagene, which extracts columns of genes from supplementary tables. Genes are given as human symbols even where the study used another organism, and not in the table's order.

Column: 41598_2017_5960_MOESM5_ESM.xlsx-Supplementary_Table_5-Unnamed_186
Caption: (PKSP) search to identify novel putative substrates of these kinases. The resulting search produced 1234**5**  Supplementary Table 5
Genes (270): WDR19, SF3A3, KNL1, CTR9, HSPA4, MOSPD2, ZCCHC2, PIGS, PGRMC1, SPON1, NAPG, CECR2, HSPG2, GLIS2, SETX, MXRA5, STXBP5, PIGA, EXOC3L1, KIF5A, LCN15, DTHD1, RMDN1, KCNU1, NEXMIF, SYDE2, TET1, BUB1, WEE1, ZNF239, RHOBTB2, SCN4A, UTRN, AP4S1, TENM2, MAP1B, KIF3B, LCMT2, ZNF366, SHC1, WDR87, SYDE1, TUBA1C, OGDH, TNK2, CIMAP1D, PURG, FUNDC1, PRUNE2, ZNF445, SH3BP2, LCP2, MSH5, SIRPA, DIP2A, DNAJB9, GPR107, MMEL1, KIF15, HNRNPR, UPK3A, LVRN, DYSF, COPG1, VPS13B, MUC16, TNS1, RALGAPB, RHEBL1, BICD1, DSCAML1, SNCB, SAMTOR, NR1H4, VASP, MAP4K1, YARS1, TESMIN, CDSN, MACF1, TUBA3C, SLC41A2, ANKRD28, CPAP, ARHGAP32, KCNJ2, PLEKHB1, ERLEC1, SPEG, PDLIM2, FCRLB, CAPG, FLNB, NCOA7, FBXO30, PDE2A, ERVH48-1, SEC62, DMBT1, PTCHD3, EDC4, SLC35F1, SAMD9L, SLC4A1, ZBTB48, ZNF567, MET, CD164, LAMC2, ZNF474, DIP2B, C1GALT1, FGA, MAT1A, FAM91A1, ETS2, LTO1, PRICKLE2, CUZD1, NR3C2, SIRPB1, NME1-NME2, ZNF268, PI4KA, MECOM, VCPIP1, RPE, DOT1L, TRAIP, GAB1, KMT2B, WDFY3, LIME1, MATR3, TGM3, TMEM132D, TRPV2, ZHX1, USP20, CEP192, NFIA, NME1, BRCA1, MTFR2, CLMN, PMS1, USP38, TUBA1B, PCDH15, ITPK1, MAT2A, GLB1, FREM3, PHLDB2, MAP1A, TLN2, AP5M1, ZNF263, POP1, TUBA4A, APOB, MTMR8, IGSF9B, SPATA33, ZNF557, NT5C2, PSMD4, CDCP1, GRID2IP, SPAG17, TUBA1A, TUBA8, STAT5B, RBM27, ADCY5, SFSWAP, CATSPERB, SUCO, PIK3C3, OTC, FSIP2, MIS18BP1, CA14, PRDM1, TUBA4B, BCAR3, NPR3, ZNF334, PLCG1, ZBTB1, HELQ, IRS4, FILIP1, SHCBP1, TANC2, GAB2, DNAJC11, STXBP5L, DERL3, NSMAF, F5, DDC, CLIC5, MYCBP2, TUBA3E, MBOAT4, RPEL1, DOCK11, FCRL3, SAMHD1, PTEN, TASL, OR2W1, SPAM1, AIP, SYNE1, PGRMC2, PLCL2, MISO1, COL12A1, NRXN2, PATZ1, KRTAP8-1, POLE, MYOG, WNT2B, SMC4, SIPA1L1, OR52E2, JMY, GIGYF1, LOC102723407, TNFRSF11A, CCDC158, ARMC3, MTERF2, GTF2I, GRAMD1B, PEX12, CAV2, CRTAC1, CENPF, TET3, TFR2, AQR, VGLL3, IK, SGK3, PURB, FAAP100, CASP5, LATS1, CHD1, LRRC25, PRDM10, DIP2C, FSD2, CAMKV, ATG4B, MOXD1, MADD, CEP290, ANKRD49, VPS13C, ICAM3, PRODH2, TRIM65, PCNT, HTR3B, AP4E1

Column: 41598_2017_5960_MOESM5_ESM.xlsx-Supplementary_Table_5-Unnamed_187
Caption: (PKSP) search to identify novel putative substrates of these kinases. The resulting search produced 1234**5**  Supplementary Table 5
Genes (32): KLHDC7B, BHLHE41, LASP1, DCST2, CNOT1, PDZD4, MAPK14, PLIN4, DRG1, NECTIN2, MAP2K6, STK39, KCNS1, MAPK11, PRR14L, ABCA7, ANK2, PTPN18, VN1R2, CEP85, CASKIN1, DUSP7, TEK, STAT5B, OXSR1, KCNIP1, TMEM9, ASTN2, MAP2K3, MUC19, BHLHE40, ZC3HAV1

Column: 41598_2017_5960_MOESM5_ESM.xlsx-Supplementary_Table_5-Unnamed_189
Caption: (PKSP) search to identify novel putative substrates of these kinases. The resulting search produced 1234**5**  Supplementary Table 5
Genes (139): TOR1A, GRIA3, DSC3, USP22, EDN3, CCNDBP1, SASH1, CDHR1, SNCB, TRIM34, COL12A1, RANBP3, ABI3, DBR1, GSR, SLC15A2, MAP3K19, PAK2, KHDC4, CSTPP1, UBR5, MAPK11, NBPF20, PEX6, GPR176, SHANK1, ADCY1, MAN2B1, RYR3, ADGRL3, MAPK14, FASTKD2, MAP2K3, ALPK3, NRK, RAP1GDS1, TXNIP, STRBP, RNF111, FAM181B, TNC, BMERB1, MUC22, ALDOA, GRIA4, CIART, PSMA6, IQSEC3, PAX2, UGGT2, MTUS1, LMBRD1, CDIP1, NELFA, PAK6, TTBK1, PAK1, PPFIBP2, FEM1B, ZFHX3, TTN, BLNK, PDXP, SLC5A11, CSK, SPEN, ABCB6, STXBP4, MAPK12, FBXO47, BCLAF1, C5AR2, SON, TMPRSS9, PCDHGA2, MAP2K6, TAGLN2, POLR2A, ATP7B, EMC6, SETBP1, TMEM62, CSF1, RUSC2, HSF4, INPP5K, HEATR6, TOR4A, SNCA, DOCK3, RNF213, LARS1, PAK4, RAPSN, ALPL, ALDOC, TSEN15, PAK3, LRBA, TRIM6-TRIM34, NFIL3, CTCF, PAK5, ZNF182, EIF4G1, PCM1, TAOK3, ZNF696, MANEA, FLT4, FAT1, MBOAT1, MAPK13, MRPL12, TAOK2, KNDC1, ADGRG7, FGD2, TLNRD1, RAD52, RNASEH2C, RSPH3, PDXK, C3, SACK1H, MANEAL, TAOK1, CDH15, ACY1, CTNND1, TAGLN3, BOD1L1, CLDN8, RASIP1, LLGL2, PPP1R3B, SLC12A4, ABHD14A-ACY1, UGGT1

Column: 41598_2017_5960_MOESM5_ESM.xlsx-Supplementary_Table_5-Unnamed_190
Caption: (PKSP) search to identify novel putative substrates of these kinases. The resulting search produced 1234**5**  Supplementary Table 5
Genes (24): VAPB, PIEZO2, CLEC16A, ABCD3, GTF2F1, SPN, RELN, PCDHGC3, FADD, RNF20, MAPK8, SIX3, MCM3AP, PRKDC, MAPK10, MAPK9, CASP10, CARD10, FRMPD1, ZNF710, STIM2, NKX2-3, MUC6, TOX4

Column: 41598_2017_5960_MOESM5_ESM.xlsx-Supplementary_Table_5-Unnamed_191
Caption: (PKSP) search to identify novel putative substrates of these kinases. The resulting search produced 1234**5**  Supplementary Table 5
Genes (298): CHD1, DNAH12, PCNX1, WTIP, PLEKHG3, TRRAP, SPRED3, PHF24, GTF2H3, NOL4L, NDEL1, TBXA2R, NSD1, AKNAD1, LCOR, NUP214, ME3, CNOT4, XPC, PDZD2, SSH3, CDT1, SSX2IP, RAB11FIP1, TRPS1, C18orf54, GORASP1, DIP2B, CATSPERE, MYO16, ATN1, EBF2, NRXN3, ADAMTS7, ZNF395, PRKAR2A, PPFIBP2, ZNF618, LRWD1, OTOG, FBXL18, RNF128, TACR3, PLXNA4, AFDN, ABCC1, DMRTB1, NACA, ZFHX3, KMT2D, GARIN3, NEB, GON4L, ZNF646, NUTM2B, FBXW9, FHIP2A, CTDSP2, CHRM3, DISP3, MYO3B, ERVMER34-1, ZNF280D, ARHGAP32, BCL3, ATXN7, ZNF532, ARHGEF12, SMTN, SHBG, CEP152, DSP, DCST2, PRCC, COMMD3-BMI1, PCNX2, UBXN4, SLC38A12, CHRM1, SRCAP, AGAP2, TRNAU1AP, NUP43, PLGRKT, AP3B1, POLA2, SATB2, NKX6-1, MEX3D, OXA1L, PDE3B, IRF7, DRP2, SERPING1, SRRM2, VCAN, TNRC6B, CARF, KIF26B, STX11, TAF1, MRTFA, AAK1, ZNF521, PALM2AKAP2, CASKIN1, KDF1, PPFIA4, TGFB1I1, PIGV, NUTM2D, SIX4, AP3B2, TRIM28, KCNQ2, ARHGEF1, USP24, KDM1B, FLNB, HSPG2, PTGER2, BHLHE23, C6orf136, OLAH, SLC75A1, INPPL1, ADPRHL1, MGA, LAMA5, CSMD1, EFCAB6, BTAF1, BRD8, ANK2, SRCIN1, PHC2, ZNF581, FRAS1, PCLO, MUC16, SSBP3, ZDHHC1, ZC3H18, SREBF2, BAHD1, COL14A1, ENAH, ZNF268, GCM2, DACT3, OR5H2, ICAM5, LGALS3BP, PPP1R26, PODXL, RANBP2, KRTAP10-6, OR5H6, MAMLD1, PHKA1, FAM168A, TEX13A, TAGAP, CHRM5, MYO1C, EP400, SEC16A, SETD5, NKX2-2, NLRP14, ARHGEF5, RXYLT1, INTS9, PRRC2B, KRTAP10-5, SLC7A4, RFXANK, ULK4, VPS37A, SLC19A1, JARID2, LMAN2, SCRT2, MAP7D1, CEP126, PDE4C, MYO15A, SLC22A31, OGG1, NUTM2A, UBR3, TMC8, RAPGEF6, CITED1, AFF1, STK36, AP1B1, PCSK6, ARHGAP44, PRDM2, DGCR8, PZP, NUTM1, PPFIA1, ZC3H13, TROAP, PTPN23, BMI1, ISLR, SH3PXD2B, TCF3, ABI3BP, FAM216B, DYRK2, TADA2B, PHRF1, ANK3, FHOD1, CIC, EVI5, ARHGAP5, BAP1, SGSM2, DOT1L, TOPORS, RPUSD1, MKI67, ERO1B, ABCA2, KCNB2, AFAP1, MELK, TTN, MEF2A, TDRD5, RBMS3, RD3L, CELSR2, TMEM82, CXXC1, ATP2B2, NES, FOXC2, SYNJ1, CEP44, ZNRF3, HSD17B6, BNC1, SCAP, BCKDHA, SCG5, DLEC1, BICRAL, NTRK1, ANAPC5, CHAF1A, KLF2, NKX6-3, BLTP1, CYP51A1, ENTR1, NHSL3, MUC17, NLRP5, XPO6, ZCCHC2, NAV3, SREK1, CAD, NACAD, SRRM5, GBF1, SNTG2, FGD4, FAM187A, EIF4ENIF1, ARHGAP35, NUTM2E, TANGO6, SFMBT1, UPK3B, CFAP65, ARID1B, ZGLP1, ABCA13, PPP1R37, PNRC1, CEP68, CCDC92, PIGZ, NUMA1, ASPDH, KIF13B, NAALADL1, NFIC, VPS51, SIX2, POLM

Column: 41598_2017_5960_MOESM5_ESM.xlsx-Supplementary_Table_5-Unnamed_192
Caption: (PKSP) search to identify novel putative substrates of these kinases. The resulting search produced 1234**5**  Supplementary Table 5
Genes (255): NHSL1, ANKRD24, TSNARE1, ELAC2, SCIMP, TCEA2, SLC6A2, ATP5F1B, ZNF106, NSD2, DCLRE1A, COL5A3, BEST1, ZMYM1, FANCA, DQX1, PTX3, USH2A, CUL4B, ABCC10, NWD2, TSC22D2, NACAD, SRP14, TMEM234, GDE1, RIOX2, KIF1C, NDST2, DPYSL2, ARHGAP21, PRKAA2, NLRC5, MYNN, RNF31, SLC4A2, PLCG1, UBN1, CATSPERE, OBSCN, ZNF385C, DNAH6, SLC30A4, GPR25, FRAT1, PCSK2, MLIP, CDH3, KATNIP, UIMC1, DNA2, PRKAA1, NELFCD, RER1, ZMYND8, NOL6, MS4A14, ZSWIM1, FDXACB1, CAPN8, PCSK6, EML2, ARHGAP12, STRIP1, SACK1H, F5, LY6K, OR5M1, FLNC, CHUK, HSPG2, ANGPT4, MAPK4, VRTN, SMYD4, SLC13A5, MAP2K6, VWA2, SPATA31D1, ATF7IP, FAM174A, DNAH1, MTO1, SHCBP1, TCEAL1, GPR135, NDST3, NAV1, TENM2, CIART, WDR38, MYO18A, BDP1, MICAL3, DENND5B, GHDC, ROBO3, NTM, CORO2A, HSPA12B, MDN1, BOD1L1, PHC1, C3orf49, KRT75, MAP2K3, KLF5, DOCK8, ZNF700, TLL1, KIF2A, ADRB3, NACA, MUC4, NLRC4, WDR90, XRCC1, HMCN2, MTUS1, CREB1, SEH1L, PKDREJ, GPR6, FANCI, HS6ST2, OR5M10, PANX2, SDC3, RALA, SLC9B1, MICAL2, SEPHS1, SLC6A17, CALML6, PAG1, LY6G6D, SLC47A2, DEDD, PMP22, CNTN4, RYK, EDC4, FABP5, SYBU, TEX15, FES, PPM1E, COP1, MYO5A, WDR13, AGMO, SYNRG, GALNT16, ZNF230, ABCA13, KASH5, MAP2K4, VIM, TRPM8, HTR3B, CGNL1, AP4B1, CASZ1, CEP97, PDE4DIP, ALDH18A1, VPS51, PHLDB1, TRAIP, SELPLG, PPRC1, ADAMTS8, SAMD14, SLC1A7, NRCAM, ARMCX4, TKT, ENG, C8B, PLXNA1, STAT5B, MUC22, CNTRL, PDS5B, NDST4, NUP153, DNAH9, MAP3K11, HSPA8, ZC3H18, HECW1, AQR, ZC3HAV1, VSIG10L, HSPA13, PRIM1, LAMB1, MYOM2, MAPK7, DIPK2A, CAVIN4, CCDC157, ZNF506, ZSCAN30, TSC22D1, SNAP91, ACSM6, SLC1A4, DIS3L, FZD3, ZNF322, MASP1, SMCR8, RNF123, ARHGAP27, COQ8B, RESF1, FGD5, EPG5, MISO1, HROB, OPHN1, MTOR, ARHGEF7, ITGA5, TSPOAP1, CCNP, LY6G6F, FLNB, CDCA8, TECRL, IFI35, PIN1, MROH8, MICA, HSPA2, HSPBP1, STAT5A, KANK2, URM1, NUDT8, FCHSD1, CORO6, GRID2, CALD1, AVEN, LAMA4, USP24, PHF24, NR4A1, BANP, SCAF1, IDUA, CHGB, TMEM37

Column: 41598_2017_5960_MOESM5_ESM.xlsx-Supplementary_Table_5-Unnamed_193
Caption: (PKSP) search to identify novel putative substrates of these kinases. The resulting search produced 1234**5**  Supplementary Table 5
Genes (1872): PROB1, FAM133A, ITGA2, BOC, PTPRS, RBM45, DDX1, TMPRSS6, NRCAM, PCDHGA5, TARS2, ACKR1, DCAF5, EML6, DDX5, PDS5B, PAQR6, PARM1, CSMD2, ADGB, ZNF22, DMRT1, SETD1B, CCDC185, SH3YL1, ATP10A, DNM1, ATR, FRS3, TRAK2, KNG1, TFAP2D, APCDD1, IFNGR1, MBD5, RASIP1, CMA1, PRRC2A, FBXL12, PPP1R16B, TBC1D16, MAGEB4, MTMR1, SCGB1D4, CCNL2, NEUROG1, ESRRB, PRP4K, ONECUT2, EMX1, PCDHGC4, DLC1, PAX1, TENM3, POT1, TECPR1, ZSWIM6, CLOCK, TAF1C, ADAMTSL3, SYPL2, SERP2, BDP1, NET1, RASSF10, TMEM131L, DMRTA2, PCSK1, CHIA, KAT6B, ACACA, CCSER1, EIF4E, ZNF263, EFNB2, SETD5, ZNF233, SBF1, RAPGEF2, CACNA1H, ADGRG1, NCAM2, CHCHD2, NAV2, PKD1L2, NCKAP5L, JPT1, GRAMD1A, HIVEP2, KHDRBS2, RNF44, MAGEA10, ULK2, CCNL1, ABCC2, PGS1, CPAMD8, ELMO2, CUL9, ERCC5, SIN3A, KBTBD7, TNFRSF21, EGFR, SRGAP2, AGAP9, PCDHGB1, LRIF1, DACH1, PCDHGA4, PRKD1, SLC30A3, ZNF549, HASPIN, NSMF, PI4KB, BRAF, DTX4, LCE1A, CLASRP, CCDC7, MMADHC, DHTKD1, ESRRA, NLRC4, SPATS2, KNCN, MIXL1, TTLL11, LRP6, FIBIN, BAG5, CFAP65, KRT78, FRY, KCND1, KRT6C, ZFP91, EPC1, CES2, EAPP, SEZ6L, LIMS2, SH2B2, PTX4, FANCM, KRT76, SMARCA2, VPS39, NRG2, CTAGE6, PIWIL3, MAST2, PCDHGA1, FOXN1, TBX3, UTP25, SGMS2, ILF3, ADAMTSL1, NUP214, TAF8, GPATCH4, B3GNT8, CACNA1B, TXNIP, TMEM131, ZNF703, CLK1, SH3BGRL3, TEX2, RUNDC1, FAM47A, PLCD4, NR4A1, IFT54, SOX1, CXXC4, TAFA5, PCIF1, EPHA10, ADCY5, VPS35L, NCOR2, DIP2C, SACK1A, SPATA2, JMJD6, CDCP1, RANBP3L, GOLGA5, EIF4A1, PKP4, CEP350, SPINK2, PARP2, FHOD3, SETD1A, KIRREL3, PAXX, CD82, CFAP97, TP53I3, TFAP2B, ZNF318, EIF4ENIF1, KRT71, KRT4, STK11IP, FIGNL1, RHBDD1, FKRP, ONECUT1, RPS8, ADRM1, ZNF644, IRF9, TTC14, ZNF536, FOXO1, BMAL1, FREM1, TNFRSF8, RFX2, LRFN2, C7, ATAT1, ECM2, NUP58, FAM216A, TAF6, MLLT6, FREM2, FANCA, FNIP2, GMPR2, POLR2M, MIA3, PLAA, MBTPS1, NBEA, TOP1MT, CD96, PCDHGB4, POM121L2, RASGEF1B, ZNF559-ZNF177, FPGS, TWIST1, KRT39, GAS2L1, GCLC, DHX38, VSIG10L, CLMP, GABRA1, CTTNBP2, SIPA1L1, TFAP2C, EPHB6, YEATS2, PER1, CELSR1, TMCC2, GRIK2, PLA2G4A, SCAF1, ARRDC2, SLFN11, SCML2, STON1-GTF2A1L, KDM3B, PCNX2, ITGA7, N4BP2, RASSF1, NEFL, TGM1, PBX1, CKMT1A, ALPK2, MYO18B, ATXN2, KCNA3, ADAMTS12, NKAPL, RFX7, ARHGEF10, AHNAK, TRIM67, CCDC166, NDUFA9, TSPOAP1, PIGZ, KDM4B, BCORL1, WNK1, BICRA, NRK, NCK2, SACK1H, DDB1, NKAP, ODF4, ZNF689, TMCO6, DOCK4, NR1I3, ZFYVE9, RBBP6, VASP, KRTAP1-4, PPARGC1A, CACNB4, HTR6, GAB4, RRP12, PHACTR4, MYL5, ARPP21, CCDC186, KLHL25, MAP3K1, KCTD12, EDRF1, ING3, BRWD3, WDR64, AP4E1, TCF24, NBEAL2, RBMX, AMOT, SCHIP1, CDC42EP4, PCDHGA10, TRIM47, SEPHS2, RING1, WDR47, MEGF8, ESPN, PHF8, WNK3, AIG1, MLIP, RGL3, NPAP1, ITPKB, ERMP1, ABCA7, CDH10, TERT, PCDHGA12, HNF1B, TMC5, RFX3, MKRN1, HJURP, DNAJB6, ARID5B, DTX3, COL20A1, PRPF39, RICTOR, TRAM1L1, DAPK3, ANKS1A, MRC2, ADAD1, TTLL5, MTUS1, FXR2, FAM53C, RRAD, ATXN7L1, OTUB1, KCNN2, HIVEP3, RANBP10, ARHGAP20, RYBP, CTAGE8, ZNF512, CERKL, DCLK1, DPP7, DTX1, MESP1, TRIP4, RBPMS, SPATA31F1, FBXO38, CELF1, PTPRJ, SEC16A, USP31, RGS9BP, USP24, TMEM245, POLN, FAM86B1, UBQLN4, JAML, SHANK2, RSRP1, RBM3, FBRS, KDM6B, RPA1, YPEL3, DNAH1, MIDN, PCLO, SCAF8, PRICKLE1, NOL4, LAPTM4A, MEAK7, AEBP2, POM121, DNMT3B, ZDHHC18, PPP1R12A, ZCCHC17, DYRK1A, ZNF544, SPECC1L, NKX6-1, FAM90A26, CTAGE1, JPH4, RPTOR, PCDHGB6, SBF2, TINF2, MUC5AC, OVOL2, DHX57, ADAMTS9, CTTNBP2NL, ITGB7, GPR146, PPP1R3D, CASZ1, RIPOR2, KRT16, RBM15B, GARRE1, MUSK, CUBN, TJP1, ARHGAP39, ADGRG5, RIPK4, RECQL4, ARHGAP44, NEB, ARID1A, TOPAZ1, TRIM2, C2CD3, PPL, PKN1, PHRF1, GSE1, FAM90A23, HNRNPA1, TMEM200C, SRSF2, CIC, PHLPP2, ZC2HC1A, LRP1, MN1, NAF1, TFAP2E, BTBD10, ARGLU1, SYNPO2, ROBO1, OR4C13, MAMDC4, ATG2B, ATRIP, DDX17, TRIM33, RYR1, PELP1, RUNX1T1, APC, KRTAP13-1, ABCC10, SSH1, POLR3H, FER1L6, PHC2, ARHGAP28, PZP, ENO2, ZCCHC10, ATRX, LTBR, OTUD7A, PIM1, PPDPF, AFF1, CWC25, GATA1, PHLPP1, ATP10B, WASF1, GAL3ST4, SH2B3, KRT7, KIR2DL5B, SEL1L3, LZTS3, POU4F2, SPNS3, ZFAND1, GAS1, CASC3, IFT70A, TMEM237, ROR1, IL4I1, ARHGAP32, FARP1, RNPS1, PTPRN2, ERBB4, CDK12, DHX16, DACT2, THSD7B, HSPB7, SFSWAP, RBMXL3, SPEN, UBQLN1, KLC2, OSCAR, YLPM1, PACRGL, SLAIN2, SACK1D, MYCT1, GARIN5B, SRF, PCF11, CYS1, MBTPS2, C6orf141, KCNA6, ITPR1, CNOT12, HRH3, TMIGD3, CCDC85A, HNRNPCL4, CLEC16A, ESCO2, NEDD4L, PCNX3, NXPH1, GPR61, AGBL5, KBTBD6, POLR1B, ANO3, SNRNP27, PIAS1, CDC20B, USP39, SACK1F, PLEKHH2, ZNRF3, RNPC3, PROSER3, PRR13, DTL, NUP153, CGNL1, FRMPD4, TPCN2, IGHMBP2, EML3, DISP2, SUPT20H, ANKRD17, HNRNPCL3, ZSWIM8, BRD9, NR1D1, CLASP2, RTF1, TMPRSS7, KCNQ1, FAM120C, OLIG2, SNPH, NFIA, CHD9, LRIG3, PAPLN, CHRM5, CBX2, CACNG8, B3GNT9, TBC1D1, TNRC18, PDK1, AFF4, SPATA18, SCAF4, RMI1, NRP1, ABL1, RNF111, PRR36, C11orf86, VCF1, SRRM1, DYRK1B, SPRY2, MAP10, SLC25A3, BNIP2, ZIC2, MLH1, PRDM2, RTTN, KRT17, NPAT, FLG2, ADGRA3, KRT18, FNBP4, FAM187B, RAP1GAP2, MCM8, FAM133B, MAP3K21, MEGF10, MAP3K6, RABEPK, IMPDH1, NECAB3, ZNF276, ZSCAN32, CCDC88A, MAZ, C1orf116, SAMD3, SERBP1, TTC6, NEK10, TIMP1, C8orf48, HAUS1, FRMD4B, PACS1, STARD3, RUNX2, CTAGE15, HNRNPR, CACNA1G, WWC1, CEP135, CNOT1, DOK7, SREK1, PRR35, GRIN3B, CFAP74, SYNE1, ASAP1, PCDHGA6, HRH4, SALL2, CHD1, MAST1, DZANK1, RALGAPA1, SLTM, NSMCE4A, HGSNAT, TUBA1A, SOX11, MIIP, LCOR, IGLL1, PDE7B, TMEM121B, DUT, USF3, EHMT2, DNAJB2, KCNMA1, PROSER2, IFT88, TRIM66, TMEM266, TATDN2, SIMC1, SRSF12, CD24, MTMR4, TNRC6B, CCDC60, HYCC2, ARHGAP42, STOX2, RBMXL1, ETV3L, PIP5K1C, UNC80, DONSON, SRRM2, CPAP, UBR2, DSP, CHRD, FMNL2, UBE2E1, CROCC2, SRGAP3, CCDC177, PPIG, ERLIN2, MCTP1, CEP68, MUC16, MYO18A, KIF24, H2AB2, SLC7A6OS, CTAGE9, SPATA7, HSP90AA1, IER2, ATAD2, ZNF277, DZIP1, CD99, PITPNM2, CRTC2, TTBK1, FOXN4, PCDHGB5, CASP9, MTCL1, NT5C1B, RBM27, RGS20, MEIOC, GMCL2, GMNN, BLTP1, ATP6V0C, PUM2, MUC21, COP1, CBX8, DLG1, HOXD13, STARD13, MTMR14, LURAP1L, ZNF831, SREBF2, HECTD4, DOCK2, KLHL1, ERF, CSMD3, NFIX, ADGRG4, MAGEC1, NIN, MUC12, FXR1, CA5A, SEMA4G, PAK1IP1, ARHGEF25, GMPPA, PDE11A, PHF1, SMTN, LCK, PIKFYVE, DMRT3, PNPLA8, KYAT3, CCNT1, KDM5A, ZFX, ATAD3A, THRAP3, GATA3, CYP2S1, TRO, SLC17A5, BCL6B, PRRT3, SMOC2, EMC7, RAPGEF6, RTKN, SMC1A, FNDC3B, ATRNL1, MFSD2B, MESP2, SMC1B, EMILIN1, CYTIP, PPRC1, DLX2, TSPAN10, STARD3NL, KCNMB2, COA8, NCKAP5, BHLHE22, CEP170, SHE, DOCK11, DNAJB5, SSRP1, GPLD1, CAMTA1, SMARCAL1, EOMES, CHD5, THOC6, CEP162, IL7R, PHF20L1, ROBO3, SIPA1L2, CDH5, KRT5, ATN1, RALGDS, TFDP3, CREBZF, PCDHGA7, CHRNA3, ARID4B, SPTY2D1, SLC46A1, ORAI1, SLC25A1, NUP133, PSD2, MGA, PLEKHG4, SLC16A11, CTAGE4, TBC1D17, GMPR, GOLGA7B, PABIR2, TRIM24, CRYBB2, KIF3B, REM2, KMT2A, XRN1, EDC3, UBN1, EMC4, STAB2, TMEM80, PARP8, TOGARAM1, EFNB3, MUS81, TMEM184A, S1PR4, MTG2, U2SURP, SHISA2, CSNK1G1, SFRP4, TOPORS, COQ9, EPB41, TRAF3IP2, PLEKHG4B, MAP4K4, LPCAT2, IQCE, PPP1R13L, PLEKHA2, DGKI, FAM86B2, HEATR5B, RGL2, KCNA4, DPEP3, CLN3, SUPT3H, CTSW, ZEB2, LRP5, MUC3B, VGLL2, CRAMP1, LDB2, PIEZO1, SKI, GRAMD4, IDUA, SP4, CHIC1, GSDME, FRMPD2, LCORL, TENM2, TBX18, VPS13D, ADAMTS10, TERF2, MED26, MAGIX, CD72, KEL, FOXF2, ENAH, PSKH1, TJP3, SRCAP, PRKAG2, CAMSAP1, INCENP, HIRIP3, GIPC1, FTO, EAF2, RUSC1, KRT14, PCDHGA3, DAGLA, NAV1, MAP3K2, MCC, CCDC61, BIN2, SSUH2, SRSF8, MUC5B, GCM1, C6, GIGYF2, SLAMF7, CCDC39, PCSK5, NPAS1, RAB11FIP4, SLC43A2, CYP4X1, ABI1, SGCG, OLFM4, PNMA8B, ICAM1, AFF3, ZBTB22, ADGRB2, BRD2, DPY19L2, SYNJ1, TNIK, PRPF40A, DYM, MICAL2, E2F4, SYN2, ZFPM2, NPR1, MEX3C, ZRSR2, ZFTA, PHF13, JCAD, CACNG4, GRIN2B, NKTR, C10orf105, ZNF395, TC2N, MIA2, HLA-A, PITPNM3, NDRG1, HOXD9, C2orf78, TBC1D5, HHIPL1, USP4, ADAM33, APOL6, DDX3X, LAMC2, AGER, SEC24B, SYBU, TNXB, SPATA31D1, ANGEL1, CILK1, RNF6, DVL2, CD70, ZMAT2, PCDHGA11, HTR2A, DNAI3, ZC3H4, ZIC5, HPS5, SWT1, TRMT9B, PLXNB1, CREB3L2, FAM186A, SPTAN1, PPIF, RLIM, C14orf93, FAM90A10, SLC23A2, TUFM, EGR2, REEP1, GMCL1, PHACTR2, DCAF6, PNKP, POLI, SRSF4, EHD4, SLC16A10, RNF20, HOXB7, YY1, SLC1A5, ZDHHC5, ATP6V0B, COL18A1, SLC25A23, GNL1, AHCYL1, CRY1, ZC3H7B, KIF3A, MRGPRD, YY2, NAP1L3, DIP2B, TCTN2, LENG8, INA, ADAM19, LRRC8E, NFE2L1, SHISA3, MSS51, NCOA3, PKP2, ZRANB1, ZNF839, FAM90A9, KIF5C, CCDC9B, CEBPB, PNN, FOXC1, ZDHHC8, SRSF3, VWA5A, SLC4A2, DLG2, RSRC1, LDLR, VGLL3, GLI4, SLC2A6, FBXO3, CCM2, ZNF518B, ENTREP3, NR2F2, CHD8, CD244, KIAA1549, CUX2, LRTM3, CD101, TMEM150A, PEX5L, SLC29A3, PRMT5, COL17A1, LYST, PRPF3, BAHCC1, IRF2BPL, DBF4B, ZNF853, PRRT4, TBX4, DNAH14, CDH24, ZFY, PCDHGC3, HOXD4, WDR90, FBXL7, PITPNM1, LYRM4, ISM2, REXO1, TUBGCP3, INPP5B, C18orf63, LAMB4, AGAP5, ZFP36, CDK17, TSHZ1, ERC1, PIK3C2A, CBFA2T3, APOBR, CEP85L, KIAA0586, STXBP5L, LZTS2, TENM1, PCNX1, KDM2A, BRWD1, HIVEP1, LRIG1, SYT16, STARD9, DMKN, DEPDC5, USP22, H2AB1, BRDT, BRD1, SRSF1, CHN2, TMEM209, SRRM3, VPS50, NOL4L, PKHD1L1, LMTK2, SH3RF2, DDX46, FHDC1, PLCL2, HOMEZ, DYNC1LI1, BCL2L11, MTCL3, SOX4, ZFHX3, CHMP4C, RAD51B, ROBO4, TESK2, RAB11FIP2, FAM90A14, ASAH1, GTF2IRD1, ATG9A, FNBP1, MORC3, RAI1, MCM5, RBM26, TRA2B, HLX, POM121C, RALGAPB, GABBR2, RNF126, LMO7, GTPBP3, EDC4, UTRN, DOCK6, ZNF335, ZNF629, OLIG1, EXTL1, FAT3, IGLL5, CDKN2AIP, PCDHGB2, SRSF11, DES, GANC, ZNF503, KRT40, AFG2B, CXXC5, NHP2, SMG8, NHSL1, GZMM, ECSIT, ZNF560, CEP170B, CKAP2, CERS1, KRT3, FAM53B, POLB, UNC93A, DGKD, ARHGAP31, KRT79, SNX16, PRRC2B, KRT77, PLXNC1, TTLL10, MAGI2, TBC1D14, FRMD4A, DDX55, CNKSR2, ENTPD3, HUWE1, USP29, ATP8B4, GOLGA3, SRSF6, IGFN1, PHAX, INTS12, PSMB5, CHML, SLC9B1, MEX3A, HTRA2, GLCE, FRYL, SLC3A1, MYC, SLX4, PCMTD1, ASPH, ZNG1F, ADGRB1, KRT9, CTIF, FNBP1L, SNRNP70, FHIP1A, KIR2DL5A, POC5, LEPROTL1, IL17A, SSH2, SOWAHC, TEKT2, LUC7L, CORO1A, SP1, AGAP4, CAMTA2, NUFIP2, PAIP1, MMAA, PIEZO2, TMEM67, NPR2, DYNLT5, RMDN2, MAP3K5, ATXN7, TEAD4, DNAH9, ASTN1, TBC1D4, NEMF, ARL6IP4, LOC400499, LAP3, AHCTF1, RBM39, CDH2, SMPD4, HNRNPA0, PPARGC1B, PCDH19, RPS11, WNK4, CHST15, AAMP, COL15A1, PRR14L, SH3BP5, TRAM1, TEX15, TMEM40, MTSS2, SPMIP8, SHC2, CFB, RIMS1, CELSR2, A2M, CDK13, LRRC41, NR2F1, SLC26A1, KDM4E, GPATCH8, OBI1, POU2F2, LRRFIP1, ALMS1, ASXL2, BRD3, CKAP5, SLC1A3, CHST2, MYOF, EML2, ADGRG7, TENT4A, HOXB5, CHRM1, INTS9, MCM4, GLIS3, MLLT3, ASIC3, SMG7, CCNT2, FAM13A, LBR, LUZP1, SGPL1, KRT1, GRK1, MTCL2, ARMC10, FAT1, ENOSF1, DUSP8, ALPK1, CELSR3, WTAP, DCAF10, ZNF609, HYDIN, LSM14B, MERTK, TSC1, ZNF487, TRIM54, ARID1B, MEIOSIN, EGR1, DENND4C, TCF20, ZNF469, JAM2, ACSM1, PRR15, KIAA0232, NHS, GREB1, FLG, RFX1, UBTD1, PLAAT4, EN1, KRT10, PCDHA5, CKMT1B, DMXL1, ROR2, ZC3H18, HNRNPA1L2, TUT4, OMA1, SLC24A1, KCTD15, CACNA1I, PCDHGA9, TMEM215, CDC25A, FOXO3, WDFY3, KLF6, ZNF614, CAAP1, SP8, ANK3, CDSN, MDC1, DHX30, EPHB3, ARMC3, DCLK3, MTERF1, CLK2, LNPEP, WASHC1, SPATA12, RB1CC1, CD109, ERBB2, FGA, RABGAP1L, NTN1, RAF1, GYS1, HNRNPCL1, CASR, ANO1, ADM2, UGT3A2, XYLT2, KIF26B, C2CD4A, RAD51C, PCDHGC5, HNRNPCL2, SKIDA1, FCHO2, CDC42BPA, FOXN3, DNAH8, ACIN1, MAP3K4, FRMD5, TIAM2, DNAH7, FAM161B, ALPK3, DDX23, PDZD9, DDX43, SLC12A1, SYTL5, ATP8B2, POMC, GTF2IRD2B, P2RX5, CDCA7L, CLASP1, BEND7, SLC26A9, NEBL, OSBPL11, TCN1, PMPCB, NPSR1, ZNF865, MAP3K10, ZNF281, CPA1, ZRANB2, TMEM132E, RANBP1, LRIT3, METTL25, MIDEAS, MICAL3, ABI2, ARID2, LRRFIP2, SF3A1, ZBTB49, LRRC75B, PCDH20, OR7D2, FOXG1, RUBCNL, SCN9A, TP53BP2, TSC22D1, LRRTM2, HNRNPA3, KRT6B, SH2D3A, ZFC3H1, PIK3AP1, EIF4G3, DACT1, RAE1, TCF12, AGAP3, TICRR, OSBPL10, USF1, ANO8, MPRIP, PAPOLA, TMED8, TRIO, MCM3AP, SHANK1, TRA2A, FOXA3, NUP98, DIXDC1, GTF2F1, TMEM132A, SCPEP1, ALK, SUN2, SRRM5, INSM2, LSM14A, SPRED3, POLH, TTBK2, TPR, ANKRD33, GLCCI1, FLNC, AGAP1, IQSEC3, SETD2, LINGO2, PIAS4, EBF1, MYT1L, STXBP5, SLC23A1, FILIP1, HIPK2, PSD, TLR9, POLK, IQSEC2, GDF9, FAM174B, PCDHGA8, KMT2B, KIF1B, REXO2, RNF34, CACTIN, STAG2, SGIP1, SAP130, MUC17, SPP2, TTC39A, USP36, TUB, GRTP1, TECPR2, CACHD1, UCN3, SLC41A2, LUC7L2, RESF1, PLEC, KLHL5, MED1, SLF2, KRT73, AHDC1, DHX9, CASKIN2, CLIC5, CHPF2, HBZ, CSK, DPP6, ERICH3, LPA, ZBTB10, PRG4, RELN, MRC1, NOLC1, KIAA1217, GLYATL3, DAXX, POU6F2, ANXA6, SYTL2, RPGRIP1, FSTL4, NRG3, RAB41, ZC3HC1, BUD13, RAG1, CKAP4, TLE1, SPAG9, SORBS1, BAZ2B, NAV3, MLF2, ULK1, KCNC4, EEF2KMT, DCLK2, CUL4B, GRID2IP, STAG1, SCN10A, MEF2A, TRB, HRNR, BMPER, DLL1, PROM2, VAC14, CCL25, SIM1, KIAA1671, TANC1, STAR, CCDC197, CABLES1, USP54, MLH3, RIC3, MYLK, MLLT1, ARHGEF26, HNRNPDL, FAM90A8, PLA2G4D, SH2D4A, EPS15L1, PPM1E, FAM120A, FOXD2, MCRS1, PLEKHN1, SULF1, TSHZ3, ARFGEF3, PAN3, NCR3LG1, SP9, NPHP4, SIK3, ENPP4, UBTF, MYO10, CYP4B1, TNS1, C10orf95, FRMD3, PLIN2, HDGFL2, MSANTD1, CFAP68, MGAT1, GDF1, ASXL1, SUSD1, SERTAD4, SRRM4, PHF20, LCA5, CARD10, ADAMTSL4, PDLIM2, TRIM41, HOXA2, ARHGEF5, PNISR, FERMT2, PHF12, SFXN5, PCDHGB3, ZNF28, TACR2, ZNF407, LMTK1, TNP2, SLC6A5, MARF1, MINDY4, FGFR4, RAPH1, SRSF7, TSPAN16, DSPP, ZNF350, WWC2, MAPK8IP2, IL9R, JPH1, PHIP, SH3PXD2A, ZBTB4, CNTNAP5, NBPF1, PLB1, HSPA13, PTPRD, PRICKLE2, CITED2, CDCA5, PTH1R, SRSF5, GANAB, KRT15, HMGCL, CDH16, EHBP1L1, WDR27, FBXL16, FIGN, CDH23, FNDC8, TFDP1, SNX30, KRT2, KDM4A, HTT, MARVELD3, DVL1, UBN2, PTPRQ, INPP5J, IRS1, CACNG2, DDX3Y, CNOT3, TFAP2A, LMF1, MCUR1, PTGDR2, AAK1, MAN2C1, MEPCE, HEG1, DGAT1, TMEM163, PCDH12, GPR161, TRIM15, SLC35C1, MEOX1, ZC3H3, TYK2, KRT6A, TLR8, MUC4, MORN5, DDIT4, OBSCN, ARHGEF17, TNS3, FAM199X, CACNB2, SON, SERP1, ZAN, ROS1, AMBRA1, TSLIG1, PLEKHG2, MRE11, PRELID1, ILKAP, INTS1, EEIG1, ADAMTS15, MEX3B, PPHLN1, UBR5, SRBD1, NRROS, ANKRD45, RPL17-C18orf32, BAG3, PHACTR1, HOXC5, KCTD8, PRDM8, SALL1, AKAP13, CIRSR, TMPRSS13, DMWD, GPR162, MPND, THAP9, SLC5A3, IRS2, CHERP, FAM90A7, RPL23A, HOXA10, TNFSF14, PDE2A, PCDHGA2, FAM90A1, HMCN2, PDZD7, ASIC5, VPS11, PHLDB1, PCM1, DLG3, VIT, SRPK3, VPS33A, GIGYF1, XPC, BEGAIN, STRBP, CLIP2, PGGHG, BCLAF1, MAP3K3, MOCS1, ZC3H13, MCM7, CHCHD10, FCGRT, SFPQ, IGDCC3, FAM193B, STON1, ASGR1, HSP90AB1, NEURL1B, GCN1, ZNF326, CNTN5, MRO, PCDHGB7, NRG1, MTO1, MUCL3, PRLHR, BNIP3, DOCK3, CFAP20DC, OR5D14, CORO6, SNAPC4, BPTF, TCF3, SHROOM4, SMG1, TRIP12, MUC19, RBM15, REEP2, BACH2, KLF13, RSRC2, USP47

Column: 41598_2017_5960_MOESM5_ESM.xlsx-Supplementary_Table_5-Unnamed_194
Caption: (PKSP) search to identify novel putative substrates of these kinases. The resulting search produced 1234**5**  Supplementary Table 5
Genes (213): PPP1R16B, EIF4E, STAG2, SHC2, PAX1, DDX46, ARMC3, NAV2, ARHGAP21, DCLK1, OSBPL11, ASTN1, KRT14, GLYATL3, SPECC1L, SRRM2, COP1, ZNF839, POM121, CTTNBP2NL, SIPA1L2, ZC3H13, PAPOLG, FGFR4, ZNF385B, GPR162, TMEM237, MUC12, STOX2, SRSF3, SPATA24, SP1, DPAGT1, PIK3C2A, RBM39, SH3RF2, MTERF1, SMC1A, TRPV5, MFSD2B, SFPQ, LRRFIP1, EPS15L1, MYO18A, NHS, ZFR, ZC3H7B, IDUA, ACIN1, PHLDB2, DDX43, RBMY1B, ULK2, SLC5A3, PLEC, CASR, RBMY1D, RSRC2, NALCN, ADGRG7, PRKAG2, KCNA6, QTMAN, C10orf95, TRA2B, AHCTF1, HNF1B, YY2, TUBA1A, RUSC2, RIMS1, ZSWIM8, LRIF1, SLC7A6OS, ARHGEF5, RMDN2, XYLT2, ARL6IP4, PGS1, FREM1, RBM27, NAV3, MORC3, GMNN, TRO, SCAF4, EIF4ENIF1, WWC1, FCHO2, MEX3C, APPBP2, UNC80, CENPS-CORT, KRT76, MESP1, ZRSR2, TMEM132A, KISS1, ROBO3, CCSER1, RSRP1, CCNT1, PARP8, KRT71, DVL1, KRT16, CLASRP, CERS1, WNK4, KCNN2, PDE4DIP, RBBP6, RBMY1E, LENG8, IGLL1, GIGYF2, DHX8, ZNF2, GUCY2D, ARID1A, ZCCHC17, MUC17, PEX5L, TMED8, POM121C, SHISA3, TNFSF14, SRSF11, EHBP1L1, SCAF1, PROCA1, RNH1, TSHZ1, ZNF326, LRFN2, IL4R, KDM4A, ORAI1, RIC3, SRSF7, FRY, PNISR, SLC2A6, DMBT1, CCNL1, KLF12, C18orf21, SLC28A3, ADCY5, GDF1, MAP3K4, DDX3Y, RBMY1A1, SRSF2, MCM4, DCTN4, POC5, PPP1R12A, FUT7, SON, PIAS1, TSC1, RSRC1, NCKAP5, DZIP1, SRRM4, PCDHA5, OLFM4, ARID1B, SRSF5, NSMF, MTCL1, CCDC180, TOPORS, ATP10B, FAM120C, PDE3A, KCNA4, RESF1, ITPR1, SP8, RBM15, FNIP1, ALDH3B2, NKTR, SRSF6, NSD3, WDR70, FLNC, ENTREP3, ANKRD50, RTF1, APC, HJURP, SLC45A1, FRMD4A, INSM2, PUM1, RBMY1C, ARHGAP42, SRRM1, JPT1, FAM228B, DSP, RBM26, IGSF3, SPRY2, RBMX2, PNN, CENPS, RIF1, HNRNPA0, RGS12
